Paper: PMC10097911 (part 1 of 4)
Source: Rummagene, which extracts columns of genes from supplementary tables. Genes are given as human symbols even where the study used another organism, and not in the table's order.

Column: Table1.XLSX-DGE_CL4-Columna1
Caption: Click here for additional data file
Genes (1125): SCRIB, MRPL27, DGKA, RBM8A, RND2, ADAM32, ATP5PD, TCF25, VCF1, BHMT, ASCC1, GHITM, ELOB, SAYSD1, ROBO1, PIGQ, ECH1, ROMO1, MPV17L2, TIMM29, SOD3, COA3, RPSA, TLCD4, GSG1, NCOR1, ARHGDIG, IMPDH1, LDHA, GLT8D1, RAI14, AHCYL1, MALSU1, WBP2, RARRES1, PTGR1, CLUH, ATP6AP1, MNMIP1, GSTA4, RPL36, UBE2J1, ADGRL1, GUSB, PIN1, MMADHC, BCLAF1, MTLN, BOLA2, SYNGR4, RPS3, PLXND1, SDHB, HSPA1L, FOLR1, CTSL, BZW1, PRM2, SERPINA5, FXYD1, FKBP8, HSP90B1, ASS1, SPTAN1, FTH1, FXYD6, SENP6, HADH, HACD2, CYB5A, SAMD4A, ACSL1, SMDT1, SMCP, DDRGK1, MSRB1, SLC7A8, HNRNPK, CST8, ZFYVE1, UBXN6, TM9SF2, MDH2, PGLS, EIF3E, TSSK6, MRPL51, FAM229A, CRIP2, PUM2, MRPS7, ATP5F1E, FABP9, IFNAR2, COPS2, AQP2, MT-ND2, OAZ1, IP6K1, BFAR, SPMIP9, COPS6, CD36, RAB11B, ANAPC13, MTX2, FRAT1, ECHS1, ETFA, ADD3, KIF2B, RPS9, SLC45A3, NAXD, VAPA, TAPBP, SPMIP10, REXO1, CABS1, BTD, RPE, HSP90AB1, COPA, PPM1J, PRDX3, TMEM256, EFEMP2, PSMC4, MAP2K3, DEGS1, SSR4, PRPS1L1, METTL26, UQCRC2, MICOS10, MRPL17, FNTA, MRPL14, NAMPT, REEP3, BAG6, NDUFAF3, RPL26, PWWP2B, MED10, DYNLRB1, UQCRC1, SNRPD1, MARCHF2, HOOK1, OXCT1, SMC6, CLPP, EIF4EBP1, DHCR24, MAP1LC3A, TSKS, CDS1, PSTK, RAB11A, TRIM17, MBD3, WBP4, YBX1, AGPAT3, GNB1, CYTH2, BCKDHA, UNC119, MRFAP1, TCEAL8, UBE2D3, SERTAD2, CWC15, NAXE, COX14, ZFAND4, SLC35H1, GSTA3, PXYLP1, SPA17, MANF, UBE2W, ATP5PF, CEP89, RPLP0, AKR1B10, NPDC1, BANF1, RMDN2, RPA1, SPINT2, IRF8, TEKT1, P4HB, FDX1, MTDH, TMEM38B, PITHD1, PPP1R14A, DDHD1, POLDIP3, LRRC46, NDRG3, ZBTB7A, PRDX6, SET, AKT1, DYNLT3, SELENOS, TRIM36, MPC2, ELOC, MTPN, GSR, AGT, GAPDHS, RNF19A, THOP1, CREB3L1, GDPD1, TULP2, SMPD1, USP33, UQCRH, RAB18, FABP3, TALDO1, OSR2, ASB17, CDC34, PAPSS2, LARP1, BDH1, CMBL, DKKL1, NASP, HABP4, GALNT10, MT-ND1, KDELR1, PFKM, SARAF, WNT6, AARD, NME1, RB1CC1, CST3, SYF2, SGF29, CCDC89, TXNRD3, PEBP4, IFI27, ACAT1, TMED4, TMEM53, S100A1, IQCF1, LYAR, SLC7A5, RRBP1, PSMB1, NAPA, ACADL, B9D1, DDX46, CPSF3, ROPN1, ADIPOR1, TIMP2, AKAP1, CLTC, IAH1, SCAMP2, PPP2CA, SRXN1, TMEM50A, CHN2, CREB3L4, GSTM5, ABHD6, MPI, PLD3, NRDC, NDUFA12, RPLP2, SPINK2, PGAP2, ATP1A1, COPS4, LDHB, RTN4, CORO2A, CFL1, MRPL33, RIMBP3, CITED1, ATP5F1B, TCEA2, MAN1A2, PDE1A, USP15, TCN2, RPS21, RAB10, IDH1, BOLA3, UPF3A, CLCN4, USP1, CIMIP4, HEXIM1, SURF1, RPS28, TNRC6B, LCN2, COPE, PRNP, MAPRE1, PFN1, JKAMP, HSPA4L, CSTB, CENPV, FAH, RPS24, PPM1A, SEL1L, COPZ1, HK1, SFR1, NDUFC2, ACOT7, HDGF, TM9SF3, HTRA1, LYPD4, SPATA24, FARSA, PSMA7, TSG101, DAP, RPS18, PCMT1, CDC42SE2, CDV3, GSTM2, CENPX, HSD17B12, AAMP, CCDC87, PRLR, HSPA5, DPY30, CKAP4, ETNK2, TMEM247, ATP5PB, COX6B1, SLC71A1, AVEN, MPRIP, ALDH1A1, CCDC136, CALM2, LGALS1, CPEB2, GRHPR, NDUFB8, IFT20, FECH, SIL1, SORD, CALM3, RBX1, CSNK1A1, TMEM222, TSHZ2, DDX5, APOE, KLF9, ZC3H14, ODF2, MAEL, STAT4, MRPL38, SMC1B, PLPP1, CCDC91, MCRIP2, H3-3B, GM2A, RSPH1, ANKRD61, ERG28, KDELR2, NDUFA10, EFNB1, PAQR5, CATSPER2, MDH1, LY6E, HNRNPA2B1, RNH1, ASAH1, SERINC1, ADI1, AMZ2, ABAT, NISCH, MICOS13, BORCS7, EMP3, ALG2, ERLEC1, RPN1, OSBP2, PAIP2, GSTT2, CIAO2A, PSMD1, WHR1, NDUFV1, TWF2, STT3B, TMSB4X, WDR26, FKBP1A, HTATIP2, TMEM175, SPARCL1, GPD2, PXMP2, TUBGCP2, UQCC3, PHKG2, RASD1, ARHGAP29, CD81, LANCL1, SRPK2, ENPP5, C1QTNF4, ATP6AP2, STPG4, PAICS, PPP3CA, ERP44, INSL3, EWSR1, FBP1, ALKBH5, MRPL52, CRYAB, PHYHIPL, TMEM203, EBPL, SECISBP2, PRPF19, TRAM1, ALDOC, NDFIP1, ACAD8, GTF2A2, C2, MED19, SRRT, CDC37, EAPP, SVBP, PLBD2, EXT1, DENND2B, DYNLL1, HSPE1, IVD, SPATA21, SIRT2, IGFBP7, CNBP, ACADSB, CRYL1, ST8SIA3, UBR5, RPL39, SUCLA2, OS9, HMOX2, ACTRT2, RANGAP1, VMA21, COXFA4, SNRPG, TMEM191C, VAMP8, WIPI1, SCAMP3, PGAM2, LMBRD1, GARIN1A, HMGB4, HACD3, MARCHF11, LRRC74A, SRSF2, RAB13, SNRPB, EXOC7, CYB5B, ACSS3, TXNIP, TCF4, EBNA1BP2, NUDT4, GK2, GABARAP, CYC1, GARIN2, SELENOK, TMEM59, TUBB4B, SETD1B, ALAS1, PRPF40A, TSNAXIP1, STAR, FLYWCH1, PENK, TMEM219, GLRX, CSNK1G2, NDUFA2, H1-7, CPXM1, GNAS, MGST1, VCAM1, ALDOA, RPS20, IDH2, OGN, PSMC6, PPP1CB, EGLN2, JPT1, AMHR2, STARD10, PUF60, KIF27, PRXL2A, RACK1, PMVK, CIAPIN1, SLC25A23, GPAT4, ARPC2, RBM25, CISD1, ODF1, VPS37A, RNASEH2C, FAM229B, RPL23, QDPR, TTC39A, FEM1C, RORC, AKAP4, TRIM27, PHPT1, LAMB2, NDUFA7, RAB2A, ADH5, SDHC, ME1, ACTL9, SYT11, DLGAP4, USP2, UBE2G2, PARK7, PPIB, ATP5F1C, EXOSC5, PPT1, PSMB6, NCBP1, COMTD1, ATP6V1G1, SMIM14, LRRIQ4, TPM3, GLUL, PDLIM1, PCSK4, IQCF3, TBCB, CTSF, PRR30, AFF4, ANXA4, MRPL54, REEP5, ARPC4, MT-ND4, LRRC27, ATP8B3, LIMD2, HSD17B11, ST13, TMEM33, UBE2K, RPLP1, SH3KBP1, SLC2A5, AURKAIP1, SMCO2, RTF2, HMGCS2, CATSPERT, MAN2C1, ABHD4, ETFDH, SEC61A1, TSPAN6, SPATA6, ALDH7A1, G6PC3, SPARC, SAR1B, NDUFB2, SH3GLB1, PRM1, TMEM147, ATP5MJ, EPN1, TMED3, NUDCD2, SLC22A17, COX8A, HSPB9, WDTC1, STK35, CFAP161, ACOT2, CYP27A1, NDUFA6, DDX17, CSHL1, NR1I4, PPHLN1, SGMS1, SQOR, CDK2AP2, AKR1A1, PPP1R11, SMIM24, SQSTM1, ACO2, ARL4A, PCCA, NDUFS2, VPS35, OSBPL9, STX5, IGFBP2, PEBP1, PSMC3, RPS2, SON, TSEN34, EID3, HNRNPAB, SMCO4, VSIG1, UBR4, H2AJ, HSD17B3, SPATA20, ABHD12, UQCRFS1, CCND3, RBMS1, SYCE2, NR5A1, TMCO1, CCPG1, NFIB, GLRX3, ATXN10, ALDH2, DPEP3, DHRS4, DHCR7, DDX25, CCT4, IMMT, PICALM, EIF5B, FAM78A, TMBIM6, CRIPT, FADS2, DTD2, PSMD8, STT3A, ZFP36L1, NAA38, CUL4A, IFT172, VSTM4, CPQ, ETFB, DGCR6, SPCS2, RAB28, FKBP3, EMC10, SLC6A6, GNPDA2, TSN, MTFR1L, PABPC1, TNP1, PKM, SPACA1, STARD7, MRPS18A, TECPR1, FADS1, RER1, MAGED1, TFG, SZRD1, UBL3, PON3, COX6C, EPRS1, SPATA3, NIPSNAP2, PAPSS1, GARIN5A, ZFR, OAZ3, RPS14, YWHAZ, TSC22D1, PRXL2C, ATP5MF, SC5D, SEC13, CLPB, SCYL1, TIMM8B, CALU, PSMD4, QKI, CCT6A, CIRBP, NPTN, RPS15, TPM2, SPON1, NDUFA13, CABYR, TIMM13, RAP1A, ANKRD13A, EIF3K, CYSTM1, LAPTM4B, PPP5C, ATP2A2, EFHD1, NDUFB3, NFKBIB, GAS6, ZFAND6, PSEN1, ELMO1, TEX48, LRRC18, ACTR10, CZIB, RPL37, OTUB2, PHYH, VCP, ITPR3, TEKT4, TMEM248, OSGIN1, HSPA2, LRRC8B, PTTG1IP, DPY19L1, SCPEP1, MOB2, DESI1, OST4, LMO4, LPCAT3, NDUFB5, PRDX2, FMC1, ITM2B, RIOK3, LSS, CBY2, LAP3, ZWINT, ALDH6A1, DHRS3, NDUFV3, CHD4, CYLC2, CSE1L, ANAPC4, CIZ1, GRN, LELP1, LRRC57, YWHAB, SELENOP, COX7A2, HDGFL1, BTBD1, PRDX5, COX6A1, BLVRB, ABHD2, TSSK2, HSD3B1, NACA, GLRX5, SYNE2, CHMP2A, CD164, CDC42, PURB, LRG1, MLEC, NDUFA1, ATP5F1D, AIF1, PKDCC, CD47, G2E3, LAMP2, PGP, LRIF1, TMEM86A, MKRN1, MMD2, ATF4, TCEAL9, CDK16, SOD2, RPL14, AQP11, COX4I1, ATP6V1E1, NAB1, GNPTG, LAMP1, WDR89, TFAM, EIF4G2, KIT, OGDH, PNRC1, GOLGB1, RP2, AGTRAP, USE1, STX11, CUL1, EIF3F, SPATA33, GSTM1, PFN2, MYL12A, RANBP1, RALBP1, DCUN1D1, PCBP1, DYRK3, TCP11, SEC23IP, BSG, TPRG1L, PPP1R14B, BNIP3, PDE8A, TRMT112, PGRMC1, CAT, CYB5R3, RAN, EIF3I, SERPINF1, STUB1, CPE, SPACA3, ARPC1B, CTSB, NDUFB7, JUND, CRAT, USP50, EIF5A, PLIN3, KHSRP, MCRIP1, BBX, MRPL30, NDUFS4, REEP6, CCDC92, PTS, CTSH, BCAS2, MT-CO1, TLE5, PRDX1, TRAP1, TIMM17B, SVIP, DDX20, TNS1, SLC45A4, RNF139, HSBP1, CSK, RBBP6, OTUB1, NEDD8, CRELD2, IPO5, ARFGAP3, ATP13A2, PRM3, MARCHF10, CNPY2, ELOVL5, EEF1A1, LIPG, FLNB, ITGB1BP1, CMC2, PPP2R2D, RNF5, SPATA18, ALDH1B1, LANCL2, UBA1, UQCC5, ZNRF4, NMB, SPATC1L, PEX2, RPL22, SELENBP1, PSMB2, ATP6V1F, PHF7, RPS5, DHODH, SLC25A3, RNF130, PJA1, PTOV1, NEMF, UQCR11, SRP14, CLIP4, ACIN1, PSMF1, YBX3, RBM4B, RBBP4, GTF2B, DDX3Y, B2M, AARS1, BAG5, TUBA1C, PQBP1, SYPL1, GSTA2, WAPL, PWWP3A, TKT, TMEM176A, NDUFS7, RPS4X, OGFOD2, ELOF1, QRICH2, EIF4E, SCAND1, ATF2, AP2S1, RPS15A, RDH11, SCARB1, NDUFV2, UBL4B, ART3, SRSF7, TRIP12, MYL12B, F11R, NUPR2, EPHX1, RTN3, SGTA, CCDC86, NDUFA8, BRK1, GOLPH3, SPAG4, MBNL1, KCMF1, UBB, CSNK2B, ATXN2L, TXNDC5, HSPA9, RPN2, CEBPG, USP47, TM2D2, LONP1, DYNLL2, ARF4, MRPS16, UBC, SSU72, RNF138, TSSK3, EPPIN, STK33, ATP1B3, REX1BD, UBQLN2, ST6GALNAC2, MEX3D, CUL3, NABP2, RPL41, PSMA6, NPHP1, TNP2, TPD52L2, TMEM176B, AHCYL2, SLC25A5, VDAC3, SNRNP200, MPEG1, CNIH1, NDUFA3, SURF4, SRPK1, NDUFC1, XIAP, SIN3B, RBP1, KLF15, ATP5F1A, NIT1, TESK1, ACTG2, SQLE, GALK1, MTCH2, TCP1, CHCHD10, PDXDC1, CCDC107, TEX2, ATRAID, SELENOM, PGBD5, FKBP2, COMT, PLAAT5, RNF181, DNAJB8, AGBL5, THOC5, SLC29A1, GIT1, EIF5, ACAA2, PINK1, BIRC6, SERF1A, KRTCAP2, PHB2, SPEM1, BOLA1, MPG, SPZ1, TOMM40, TPPP2, EIF4H, CDC14A, ANAPC11, MIMS1, ANXA5, DOCK8, ISCA1, EEF2, LAPTM4A, DDB1, DNAJC7, PSMC2, HM13, ARL6IP1, COQ9, ATL3

Column: Table1.XLSX-DGE_CL7-Columna1
Caption: Click here for additional data file
Genes (1720): CTNNBL1, TOMM70, ILF3, PEBP1, CCDC54, TXNL1, GORASP2, SH3GLB1, LMNTD2, ZNRF4, RMDN2, BAG6, PSMB7, PCBP1, GRK2, MICOS10, IGFBP7, TPRN, SLC4A7, PSMC3, FMN1, TBATA, NXT1, EMC8, SCRT1, TMC5, SAXO5, ADD3, PWWP3A, TAGLN2, IZUMO2, UBA1, NEK2, TEKT3, SPACA3, AP3M2, DCUN1D4, EFCAB3, YBX2, ASB17, TUBA1B, CEP126, BRDT, MARCHF10, KLHDC3, LGMN, ANKRD13A, BSCL2, SLC2A5, CAMK1, TMX4, ZBTB32, SPACA9, RPL14, PLAAT5, CCDC136, CLBA1, PDCL2, SLC39A6, PKIG, ZYX, NPTN, H2AC25, ARPC3, JUNB, HRAS, ROMO1, EMP3, NRDC, RAB28, GPX3, PFDN2, CREB3L4, CCDC40, CYB5R3, CACYBP, HNRNPDL, UQCR10, GAS2L1, CYSTM1, PKIB, COX7B2, CBY2, PLD4, STXBP3, EFCAB10, CFAP57, FIS1, RBM27, RNF4, SPATA32, HMGCS2, PTTG1, FEM1B, SRP14, ETF1, CFP, LARP1B, RFC1, AAR2, CSDE1, PARP6, PSMB2, NOL4L, IFITM2, FABP12, DNAJB2, DNPEP, GLUL, HSPB9, CCDC15, KASH5, CALM3, HNRNPA2B1, EIF5A, SORD, IRX5, PTDSS2, WAPL, UBE2B, CCDC198, SH3BGRL3, FAM193A, CTSL, TMEM120A, SQSTM1, KIF2C, INSL6, MBD3, AP2B1, SAYSD1, VASP, DCAF1, PGAP6, CALR, KCTD19, DHRS3, LYAR, PEDS1, ARL8B, KDM5A, PSMD12, GTF2I, TIMM17A, CCT3, RNF133, TRIOBP, PTPN18, CTNNA3, SERPINF1, FAM50B, HAGH, CRNKL1, TMSB4X, MNS1, TRMT1, TRAFD1, CRISPLD2, NOP10, RBM4B, TMEM89, DGCR2, COPS4, NUP50, LRRC8B, MKRN1, RAB3IP, SFPQ, LY6E, NR4A1, H3-3B, NAA80, BSDC1, DCAF7, CATSPERD, DLGAP4, FBXW10, GM2A, TRIM36, CCHCR1, HSP90AB1, FYCO1, TAX1BP1, MEIG1, CAGE1, NAT9, USP2, MTMR6, CD81, MRPS18A, USP7, KLHL10, FCER1G, MAN2B1, CCDC116, HSD3B1, LDHB, RPS15, KCTD18, PMIS2, ADIPOR1, AKNA, NUP133, SERBP1, THOC7, FTH1, MAD2L2, SPINK2, FBXW5, PABPC1, MAP2K7, ZNRF1, ATXN3, SPACA7, ST3GAL6, MFN2, ACR, CFAP210, TSSK3, FPGS, CACNB1, OPTN, TIMM13, OSBPL10, ERICH3, NUPR1, CAPG, RPS28, ZFP36L1, AZI2, PHPT1, GARIN5A, PIAS1, SYCP3, CIB1, CDKN1C, APOC1, SEC23IP, SUCLA2, RPN2, WDR53, SLC25A25, IDH1, OSBPL11, WASF2, ARHGEF3, LDLRAD4, USP50, LARP1, NUDT4, TSC22D1, ADAM2, DHX9, TBC1D20, WNK1, MMEL1, EHMT2, UFD1, UBE2U, NDUFAF3, UQCC2, DNAJB11, CHMP2A, CYLC1, APP, ANKRD60, PRXL2B, AKAP10, ATP1B3, CXXC5, GARIN1B, ARPC1A, UNC93B1, ATP1A4, CST8, FSCB, YRDC, LYRM9, ZDBF2, PTMS, SLC9B1, EIF1AX, CD74, PMVK, DNAJC18, ACTRT3, TRIP4, TOMM7, PRDX5, KATNB1, EIF3H, TUBA4A, CDC123, DNAJB8, CCT7, EIF3G, CAPZA3, AKR1A1, PRDM4, RAB5C, NUP88, SUFU, POMP, TNP2, MRPL20, FCGR2B, CD52, CAP2, BAG1, TTC39A, TEX2, DAB2, TIGD2, SELENBP1, STK35, GINS4, NRM, ZFTRAF1, DZIP1, EPS8L3, CCDC181, IMP3, TRNT1, PRM3, HSPA4L, CYP17A1, AURKAIP1, PTP4A2, DYNC2I1, PMM2, KBTBD11, CLU, SNRNP35, HCLS1, TTC4, UBE2Q1, IMMP1L, SLFNL1, TMC7, GATC, TXNIP, KPNA6, EYA4, IGF2BP3, PRPSAP1, TBCA, WIPI2, OSER1, ATP5F1A, PHC1, SERF1A, LMBRD2, RAD23B, AGT, LAPTM5, RETREG2, ANKRD36, DDI1, USP47, EGLN2, CHCHD2, WDSUB1, RAB5IF, RANGAP1, CSTF2T, LYPLA1, SPATC1, KNOP1, ACTG2, TXNDC8, MFAP3L, PPP3R2, EIF6, SPARC, SPATA4, CFAP157, TMEM64, BTBD1, UBE2K, SNX5, ATXN7L1, GNB2, DYNC1LI2, GALNTL5, F13A1, RPS3, CFAP206, SUMO1, SPATA18, CFAP97, THOC1, LCP1, SPPL2C, BTBD9, IRGC, CHCHD10, LGALS1, IFT140, ZDHHC3, CHCHD6, RAC1, KHDRBS3, DMRTB1, NQO2, TPGS1, ENTR1, ARPC5, OPLAH, RPL4, NMNAT1, TLN2, KEAP1, AK7, DAXX, BPIFA3, ST6GALNAC2, TMCO5A, SON, S100A6, NDUFB5, ERICH2, PF4, ULK2, SEC61B, ATP5PB, GLT1D1, JUND, DNAJC3, CHMP5, SPRYD7, ASB8, PTTG1IP, UBXN1, DALRD3, PEBP4, CCDC27, GTF2E2, USP8, MYO18B, TRIM17, IPO5, CCDC184, SPDYA, PHF7, TGIF1, TMEM50A, ARFGAP1, STRAP, G3BP2, DDT, CBY3, OSBP, RBM28, DCST1, TM2D2, DAD1, FKBPL, GNPAT, ATP6V1C1, GATA2, SPMIP8, POLR1H, RNF138, RPL26, MRFAP1, PRRC1, DNALI1, SRXN1, WBP2, FBXO46, ARHGAP35, TOMM20L, RNF126, SMIM24, DNAH8, ART3, ANKRD54, DPYSL3, NDUFS1, CLUH, LRRC9, ATXN7L3B, EEF1G, PSMF1, LMF1, ARMC12, CTSB, PCOLCE, MBNL1, STRADA, FGFR1OP2, TTC24, PEX13, COX7A2, GARIN2, NME6, WASHC1, TSKS, LRRC23, CCDC30, RPS5, WDR38, ATP6V0B, PRDX6, CRLF2, OSTC, KANSL1, CCNB2, MS4A13, PPHLN1, EFCAB6, FAM53C, LARP7, IDH2, PTPN23, MTFR1, TESK2, PPP1R15A, PRSS51, CFAP45, OTUD6B, MAEL, TRIM28, ODF1, NASP, HSPA2, CELF5, GSTO2, SCAMP2, STK36, DKKL1, SMIM14, FAM227A, FXR1, DAB2IP, BBS5, FAM8A1, USP21, MDM4, SLC6A6, FADS2, MIDN, NDUFB4, FITM1, CPSF4L, LGALS8, LRRC41, SFXN3, TAF10, XPO6, RNF220, DUSP11, ALDH2, EPN1, MORN3, ZC3H15, CDC34, GATAD1, SLC35A5, NDUFB7, JMJD6, ANAPC11, ERGIC1, SMC4, SPATA20, VCF1, CTSA, CBR4, ARHGDIA, PRRC2A, CDKN2C, COL1A2, TEKT2, TEKTL1, ATP5F1B, SHCBP1L, CCSER2, CYBA, LGALS3BP, ZFYVE1, CDRT4, PPP4C, CSF1R, FABP9, LDHAL6B, LTBP4, AK2, CNBP, GHITM, NDUFB8, NECAB3, DNAAF3, TLCD4, SLC25A4, TEX38, LRRC51, ANXA5, PLEKHO2, ART5, XRRA1, CFAP298, BAD, FABP3, PARK7, STX8, LMNTD1, LRRFIP2, CNPPD1, MICAL2, STK39, DNAJC15, FARS2, SRSF5, SEC13, CDC42EP3, PSEN1, CDK16, ZFPM1, C2, RPLP1, ZDHHC4, PRM2, ATP5F1E, GDE1, TEX22, FOS, SELENOW, PTPN6, ZC3H14, PDE4A, SDC3, ZFAND3, GAPDHS, YJEFN3, TUBA1A, HYCC1, DCAF6, FAM76A, IFITM3, SPATA24, ETFB, FAM229B, RTN4, ELOB, ARHGAP29, COPS6, KLF2, RPL18, POMT1, GADD45G, ATP6V0E1, C1QTNF4, WDR33, TEX44, IL3RA, PIGQ, TNFAIP2, PKM, AARS2, WNT3, DRG1, DHX30, ABHD17B, NAPA, COMT, AQP11, DMAC2L, NUB1, TUBB4B, TPRG1L, FAM107B, SSH2, CPSF3, EIF4H, CFAP43, ATP6V1E2, SPAST, GSG1, SMARCC2, GMFB, LAMTOR1, NDEL1, FLNB, IQCF3, RAB31, SERINC3, ANAPC5, SUCO, MRPL47, BSG, MT-ND2, MT-ND1, PTP4A3, GGN, PWWP2B, IQCE, PHOSPHO2, RNF19A, OS9, NFKBIB, CTSD, TRIM24, USP15, MFSD12, NDUFS6, PPP4R1, RPL39L, SMARCB1, WDR89, YWHAE, CDC37, SOFU1, GAS6, VIM, CCT5, AVPI1, TMX1, QRICH2, ABHD12, MCFD2, MED10, SYCE3, TEX13A, RHOA, NOP53, CIAO3, ZFP36, CD320, FOXK1, SELENOP, STAT4, POLL, CSHL1, NADK, PLN, F5, STAB1, TSACC, SVBP, ACAA2, RER1, CUL1, ACTL7B, RIMBP3, VARS1, C1QC, TSC22D4, SH3KBP1, ICA1, SACK1E, RAB22A, HSBP1, MT-ND4, PGP, HDGFL1, RALGPS2, PRSS55, GARIN4, THUMPD3, NOSIP, OST4, FASTKD2, RPS9, ACTRT1, RFXANK, SLC30A3, TTC7A, TMBIM6, PCF11, MUL1, SLC3A2, AGPAT1, IGF1, PGRMC1, FNTA, BBOF1, FAM187B, C12orf57, ITGAE, FCGRT, SEL1L, PPT1, DTD1, MAN1A2, ZPBP, PRR22, CACUL1, STX2, PIGF, BAG5, HSPA4, OAZ1, WBP1L, CUX1, ALLC, ALAS1, RBBP4, CCDC74A, CDYL, PPP1R7, LRRC46, GPR62, EEF1A1, STT3B, APTX, MORN2, CYB5R4, HSP90B1, CATSPER4, NINJ1, LRRC73, RPL18A, PRDX4, CCER1, TBC1D14, LMAN2, ODF4, SORBS3, DGCR6, ATP5F1C, FBXO44, DEUP1, CC2D1B, NUP153, DYNLT5, RIMKLB, BABAM1, TSSK4, SSRP1, NRAS, EMC10, CCDC28A, PCYT1A, NXN, TMED10, CHN2, ZER1, ARPC5L, CFAP263, CABYR, CTAG2, RGL2, PAFAH1B1, MAP1LC3A, TMEM184C, COTL1, NAA60, NR1I4, CDS1, ANKRD7, GSK3B, CALM1, DR1, ISG20L2, NDUFA7, TUBA1C, ACSBG1, LAPTM4A, ATP5IF1, SMPD3, FGD2, IP6K1, LIG3, HEMGN, HECA, AGBL4, CRELD2, DAP3, TSSK6, LIMK2, AGPAT3, GUK1, SLC25A5, CD68, H1-7, MICOS13, REEP6, NUP98, IL18BP, RPL32, AP2S1, UBQLN3, MARCHF11, B4GALT1, CSNK2A2IP, FDX1, TUBB, COL4A1, ARIH1, ITGB1BP1, ASH2L, NGDN, SOD2, ODF2, BRK1, HDGF, SH2B3, MGP, KCNMB4, TOB1, GNA11, ASNSD1, RPLP0, LY6K, PRPS1L1, ZC2HC1C, MEA1, COMMD2, ARL4A, COX5A, ATXN10, MSL1, BCL2L14, ATP13A2, TPT1, DRC4, SAR1B, GSTM1, RAB3IL1, LANCL2, THOP1, SPA17, RRBP1, DUSP18, PMP22, TXNDC2, HPGD, PRM1, ATOX1, BMI1, SLC33A1, PLEKHA6, RPLP2, USP1, ATP9B, ERRFI1, EQTN, M1AP, ASB12, ANKRD42, SPEM2, SELENOS, ZFAND4, NIPSNAP3A, TLE5, SKP1, CCDC92, FNDC3A, CSNK1A1, ELP5, SPAG6, LCA5L, PPP1CA, UBTD1, PCBP2, UBR5, CMTM3, CDK5RAP3, BPNT2, TPPP3, SLC25A3, HPRT1, PLEC, DDX21, CLTA, PRSS58, MED25, SFMBT1, CDKL2, UQCRQ, PPP1R10, UBXN6, TPI1, OTUB2, ABHD5, PFN1, ACTR10, LUC7L3, COX8C, CFAP69, CHRAC1, GARIN3, MDH2, MBD2, NDUFC1, IQCN, XBP1, FNDC11, ZMYND15, TIMP2, ECHDC1, KIF17, THAP4, TIMM8B, CUL3, IFI27, TSPAN5, UBR4, DNAJA2, COG6, GRPEL1, COL22A1, LPIN1, STAT1, DDX39B, GLT8D1, MGARP, TTC23, EIF3C, VWA3A, RGS10, LYZL6, TMEM191C, CIMIP2A, MON1A, GOLGA5, TMEM258, YEATS4, ARRDC3, PROM1, SCP2D1, GTSF1L, HSPA1L, RNF24, SETX, FAM229A, CXCL16, CTSS, SIRT2, OAZ3, LRRC18, DUSP10, IFT43, LY6G6C, TXNDC9, RP9, CSNK2B, ACRBP, FXYD1, WDR93, DHX15, CCDC33, CCNK, STARD10, SMIM23, RBX1, AATF, ATP6V0D1, CEP57, PSMA2, YPEL1, SMARCAD1, HEXA, CEBPB, DNAJC9, ABHD17A, SPATA19, GRIPAP1, KLHL28, ZNF318, ZNF496, TYROBP, CTSC, UBC, PRKCQ, GARIN1A, IZUMO4, RPS27L, PIAS2, INPP4A, MSR1, TOR1AIP1, ASB1, NDUFA13, USP44, MPG, PAIP2, STARD8, PPP2R2B, ATP8B3, RBMXL2, SAMD4A, ATP5PD, CFL1, OSGIN1, CPEB3, COX6A1, TTLL9, NAA15, NSUN4, SMCP, SCMH1, MDM2, EIF3L, TMEM80, SIN3B, SOCS7, SLC48A1, ATF6B, MS4A7, BRD2, KCMF1, NENF, ENTREP1, TRIP12, HAUS1, PPARD, SMDT1, SPACA1, ATP5F1D, LUZP1, CLPX, MS4A5, GID4, NDUFV1, RTN3, CLPB, SH3GL3, RPS21, CCT8, CPEB2, TCP11, RSPH1, BORA, CALD1, ZBBX, TENT5C, VCAM1, PSMB4, NOXRED1, ERGIC3, RWDD2A, CDC42SE1, LEMD1, INAVA, PGAP2, MAP3K11, IDH3G, HOXA4, HNRNPAB, MAP2K2, HOOK1, ATXN2L, ARPC2, PDHB, HSPB6, SYPL1, PDZD9, KIFBP, AGFG1, TDRD7, PRMT5, SMIM8, PPIB, H2AP, DNAJC5G, CATSPERZ, PPP2R5C, EIF4E2, LDHC, DAZAP2, EIF3B, GIT1, PXK, CEP170, PFKFB3, TMEM176B, FSIP1, PPIL2, PHKG2, MMADHC, VIT, DRAP1, POM121, WBP4, SNN, KRTCAP2, RETREG1, CALM2, PARP11, CEP112, PABIR1, GTF2A1L, FYRD1, GFUS, GSTM5, FSCN3, DMRTC2, TPGS2, ANTXRL, DCN, ARRB2, SIL1, CCDC63, TMEM53, UBL4B, CYLC2, CRIPT, EMP1, RNF19B, CIMAP2, EBAG9, RPL37A, BRI3BP, UBA52, LIN7A, MRPS15, RIT1, CCDC91, PDILT, ARPC4, MICAL3, ACSL6, THAP7, C1QA, PACS2, DDX1, CAB39, PCGF5, WBP11, PLPP6, FGL2, NEMP1, RNF17, PRPF40A, DYDC1, PTPRJ, DCAF5, AXL, RNF10, TLE3, MANF, CENPV, TOR1AIP2, AARD, SAT1, TUBA8, SNX3, EFHD1, YOD1, FANCD2OS, POLD3, ERP29, CCDC70, SMN1, MTDH, ANKRD61, RNF7, VCP, NSMCE4A, IFT22, TCEA2, CLDND2, PLAAT1, CLIP4, SLC16A7, TNP1, CLEC10A, ZPBP2, SPATA31F3, FAM221B, MTMR9, BOD1, NDUFB10, SAP30BP, PRKAR1A, NUPR2, RFC2, APOBEC4, CFAP119, SPAG4, EEF1B2, BET1, ATP6V1F, SEC14L1, CCDC60, CHAF1A, PIGA, TMCO2, KCTD5, USP16, AHSA1, PRKCD, RPS19, CIMIP4, DTNB, AAMP, RAB11A, RPP21, LCN2, CCL17, ZFP91, TNFSF12, PLBD1, TGFBI, QKI, GHRL, GAA, CIZ1, SPMAP2, CHL1, GABARAP, LRRC34, CDC37L1, ACSL1, PTGDS, PER1, SUN3, MROH7, C4B, CCDC150, ARHGDIB, ATP5PO, MINDY1, IER3IP1, RGS22, SOX30, WDR54, SH3RF2, FTO, PRPF18, ACTL9, PMPCB, LIPE, AKAP4, GSTT4, SERP1, RNF38, VHL, TBPL1, MRPL54, UBE2W, IFT122, GOLGA2, TCP1, NAIF1, SUGT1, FXYD5, MYL12A, EIF4E, DCUN1D5, SCAND1, HMOX2, FBXL13, GK2, CCDC183, CDC20, PI4K2B, NUP43, OSBP2, ACTR1A, AIF1, FIG4, PABPN1, RTN1, ATP5MC1, ATP5MF, IQCF1, PXT1, LDHA, SDHB, CLASRP, NDUFAB1, RAD21, CFAP97D1, FAM78A, SF1, SNF8, PDK2, CRISP2, PPP1R36, TPPP2, STX12, DPM2, ANKEF1, MRPL40, HNRNPK, DNAH2, SYCE2, SCD5, DDHD1, TEX29, CD164, CETN1, FHDC1, SPATC1L, UQCRC1, TEX46, SEPHS2, C1GALT1, SYNJ2, ILRUN, SOD1, TOGARAM1, OTUD7B, UBAP2, RPSA, EIF3D, AMMECR1L, PRKAR2A, LRRC57, PAPOLB, DYRK3, ALDH1A1, ANXA2, PLTP, DNAJB6, RPL10L, PSMA6, DSCAML1, LMNA, TMSB10, ACTL7A, EPB41L2, NKIRAS2, PITPNA, ASCC1, AGTPBP1, PDCD5, TMEM131L, CDCA2, LRRC63, SLC30A4, RNF187, SPATA3, RPS14, CDKL3, CORO1A, MOK, DYNLT2B, SPEM1, ACOT7, ARPC1B, TEX48, LATS2, DYRK1B, CCDC12, TRPM4, COQ4, FKBP4, ERGIC2, KLF4, LIMD2, ISYNA1, MRC1, PDZK1IP1, CDKN3, APOE, NME5, RABAC1, CEP85L, CD63, SGCB, KIZ, SLC2A3, MIPEP, PAQR9, NSUN2, ASS1, CDC14B, RPL8, HERPUD2, ARSA, DNAAF11, CCL8, TESK1, CCDC185, HIPK1, STPG3, RIBC2, WDR62, C1QB, TCFL5, RNF139, SCCPDH, RAP1B, TDRKH, YBX3, TBP, GRN, REEP5, TMEM247, DYDC2, USP12, ASB9, TFAM, NPC2, MAK16, HASPIN, FHL5, SEC23A, CFAP44, TBC1D22A, PNPLA2, HERC6, GSTM2, CYP11A1, CRAT, PTPMT1, ZFAND6, TXNL4A, C8G, ATP5MC3, ALOX5AP, RHNO1, UBE2D3, TTLL10, RNASEH2A, HIPK4, H2AJ, CCT2, ABL1, TDRD6, DENND10, RPL41, DDX20, MEAF6, VAMP8, NDUFB9, ELOC, LRRCC1, LKAAEAR1, CCDC169, ARRDC5, ACBD6, CCSAP, TSGA13, DPEP1, SGMS1, BAIAP2, GFER, SERTAD2, RNF151, DNAJB4, FTMT, ANXA1, ITM2B, AP1B1, CCNI, MAF, RP2, ROGDI, ESD, CEBPD, PPM1A, THYN1, STAP2, KCTD12, DCUN1D1, DNAJB13, NDFIP2, SELENOF, EVI5L, UBE3C, TM9SF3, TMEM267, NME8, NDFIP1, USP32, NDUFA8, RCOR3, CREG1, RACK1, RNF185, IQCF5, ROPN1L, COX5B, FAM3D, FHIP2A, RPL37, TUG1, GKAP1, MORF4L1, PSMB6, GZF1, SPCS1, PEX3, RAB11FIP5, PSMD3, COPS9, OSCP1, RBM7, PIM1, NRROS, BSPRY, RDH11, STPG4, MAPK3, NDUFA1, SLC39A3, OSTF1, TSSK1B, AKAP12, HBS1L, GPAT4, DRC8, GAMT, TMEM232, NUP42, SSMEM1, DPEP3, ISCA1, SEM1, NUCB1, CUL4A, HMGB4, RWDD4, SPATA17, EFHD2, TCN2, PPM1G, ALKBH3, FHAD1, PSMB1, DYNLL2, GPS2, ACRV1, AMER2, PGS1, MIEN1, MRNIP, IL2, RNF11, CISD2, HINT1, CSNK1D, POC1B, HDLBP, LRRC28, TRIM37, CST3, GNAI2, HOPX, UBQLNL, DGKH, FAM20A, IGFBP4, ABHD4, DRC2, UBE2H, LRRC58, NABP1, RCC1, TEX30, KIF2B, UBR7, SPATA33, TCEAL9, IQCF6, PKNOX1, SPARCL1, LIMCH1, SPMAP2L, EIF5, TMEM128, RUNDC3A, LPP, EEFSEC, EEF1D, DENND6B, NDUFA2, LYZL4, AZIN2, TECR, CCDC124, RIIAD1, CLMN, SPC24, TXN, PDZD8, NPM1, GLRX2, NLRP14, CSNK1G2, SPESP1, LBP, SNRPD2, NFKBIA, STX11, PUS10, CPSF6, NPHP1, BTG1, SRSF6, MED28, LYPD4, MAP7, S100A10, DNAI7, PSAP, UBE2G2, SYCE1, IZUMO1, FARSA, H4C1, BLVRB, PPP1R11, NSMCE1, ACTR2, RNF130, SLC25A39, YWHAB, GSAP, ACTB, ADAM29, NAXD, HNRNPUL1, ATP6V1G1, TMOD2, TOMM22, RANBP3, HM13, PGAM2, LRP1, MGAT4A, HGS, FASTKD4, CIMAP1B, NUBP2, MLLT11
